Paper: PMC6055028
Gene lists read by software from the paper's tables and supplementary files (Rummagene). Names were converted to human gene symbols, whatever the organism studied; row order is not kept.

Column: PHY2-6-e13792.nxml--Gene
Caption: MultiScribe reverse transcriptase. Sample cDNA was amplified using custom designed Macaca mulatta‐specific primers for AQP**1**  Macaca mulatta‐specific aquaporin primersaAQP1bAQP3AQP8AQP9AQP11
Genes (5): AQP1, AQP9, AQP8, AQP11, AQP3
